Paper: PMC10241789
Gene lists read by software from the paper's tables and supplementary files (Rummagene). Names were converted to human gene symbols, whatever the organism studied; row order is not kept.

Column: 41467_2023_38953_MOESM1_ESM.pdf-9-Unnamed_0
Caption: in CNCC subpopulations of distinct developing facial prominences, we analyzed H3K27ac ChIP-seq datasets from E**1**  Supplementary Information
Genes (30): FOXP1 FOXO4 FOXB1 NFAT5 FOXK1 NFATC1 FOXL1 NFATC2 FOXC2 NFATC3 FOXK2 FOXO6 FOXP3 FOXA1 RBPJ POU4F1 TEAD4 POU4F3 ZNF384 FOXG1 SOX15 FOXC1 MNX1 FOXP2 SRY SOX10 FOXF2 FOXI1 FOXD2 SPIB

Column: 41467_2023_38953_MOESM1_ESM.pdf-10-FOXF2
Caption: in CNCC subpopulations of distinct developing facial prominences, we analyzed H3K27ac ChIP-seq datasets from E**1**  Supplementary Information
Genes (11): FOXO6 FOXK1 FOXK2 FOXD2 FOXP1 FOXO4 FOXI1 FOXP3 FOXL1 FOXP2 FOXG1

Column: 41467_2023_38953_MOESM1_ESM.pdf-11-NFAT5
Caption: in CNCC subpopulations of distinct developing facial prominences, we analyzed H3K27ac ChIP-seq datasets from E**1**  Supplementary Information
Genes (31): SNAI2 ZNF263 KLF9 TCF3 ID4 POU5F1 LIN54 SP1 FIGLA TCF4 CDX1 POU4F1 TCF7L2 YY1 KLF16 ASCL1 PBX3 KLF5 ZEB1 NFIA PBX2 SP8 NHLH1 POU4F3 RREB1 SP3 MEIS2 ZNF740 MNX1 SP2 MSC

Column: 41467_2023_38953_MOESM9_ESM.xlsx-Supplementary_Table_6-motif_name
Caption: control, a fourth set containing all residual ATAC peaks, and ran a motif enrichment analysis**6**  Supplementary Data 6
Genes (71): BHLHE22 SRY MEIS2 FOXO6 NFATC3 SOX15 ID4 SNAI2 FOXL1 SP1 FOXB1 TCF4 NKX2-8 FOXI1 RREB1 TCF7L2 FOXA1 FOXG1 OLIG3 NHLH1 ZEB1 YY1 ASCL1 SP2 NKX2-3 NFIA NFATC2 PBX3 FOXK1 SP3 SP8 NEUROD1 FOXD2 FOXC2 FIGLA SOX10 ZBTB18 BHLHE23 KLF9 FOXK2 NEUROD2 NKX3-2 MSC FOXO4 POU5F1B FOXC1 FOXP2 TCF3 SPIB TEAD4 FOXF2 CDX1 OLIG1 ZNF263 LIN54 OLIG2 FOXP3 NFAT5 TWIST1 KLF5 KLF16 ZNF740 POU4F3 RBPJ NEUROG2 PBX2 NFATC1 POU4F1 MNX1 FOXP1 ZNF384

Column: 41467_2023_38953_MOESM7_ESM.xlsx-Supplementary_Table_4-motif_name
Caption: in a total of 382 significantly enriched motifs (Supplementary Fig. 12e and Supplementary Data **4**)  Supplementary Data 4
Genes (406): TEAD4 FOXC2 LHX2 LMX1B POU4F3 KLF5 ASCL1 ZNF282 SPI1 NR2F1 ESRRB DUX4 OTX1 ZNF410 NFYB DMRT3 RAX ELK3 TBX19 NKX6-1 NR4A1 SPDEF CTCFL ETV1 ZNF740 PAX4 SHOX POU3F1 HOXC11 TBX15 IRF1 SOX15 NFYA FOXF2 MEOX1 MEF2D NFIA BARX1 RUNX1 POU3F2 BHLHE22 EGR4 MYC FOS FOXG1 NFATC2 ZNF24 SOX21 IRF9 JUND MEOX2 RELB RBPJ ETV5 E2F8 ZBTB33 PAX5 OLIG2 FEV EVX2 ESR2 FOXO6 TBX1 JUNB GLIS1 EMX2 ONECUT2 PRDM1 POU4F2 TBR1 EOMES PAX7 MYF6 TCF4 ELK4 TGIF2 RORC NOTO IRF4 GATA6 IRF5 TBX20 FOSL2 EGR2 ZIC1 RUNX2 GATA5 NR3C1 CDX2 RAX2 PDX1 GATA3 TGIF1 SOX4 MAFG POU3F4 IRF7 MAFK GLIS3 RORA SPIC MTF1 ELF3 HEY2 HMBOX1 HOXC12 GSC2 HOXD12 HIF1A TFAP2A POU5F1B GBX2 NFE2 ELK1 CDX1 ZBTB7C TBP ZIC4 NFIC SCRT2 TEAD1 RFX5 POU2F1 FOXH1 NHLH1 EBF1 TFE3 HES5 TP73 GCM1 HIC2 SIX1 ESR1 PLAG1 SOX13 BCL6B POU6F2 GRHL2 ONECUT1 ETS1 HSF1 BHLHE40 RARA NFKB2 FOXP1 TCF7L1 TBX4 EHF ETV3 MSX2 MSX1 GCM2 LIN54 MXI1 CREB3 FOXP2 ZBED1 HOXB3 TBX21 MYB VDR NRF1 HOXB2 MYBL2 SP4 ZNF384 HOXA10 ELF5 HOXA2 HES7 CEBPD LBX1 SRY ZSCAN4 OLIG1 ONECUT3 TFEB ATF4 PRRX1 HSF4 GLI2 NFAT5 XBP1 HESX1 FLI1 MNX1 NKX2-8 MAX NKX6-2 CEBPE CUX2 IRF3 ID4 HSF2 GSC RFX3 E2F2 LBX2 CLOCK HOXA13 SOX8 USF1 CTCF NKX3-2 SREBF1 DLX6 NR2F2 MLXIPL PROP1 RUNX3 BATF3 FOXC1 POU2F2 SMAD3 STAT1 THAP1 GBX1 OLIG3 MZF1 POU4F1 STAT3 HOXC10 FOXD1 SRF YY2 NFATC1 MYCN DBP MEF2C RFX2 ZBTB7B GRHL1 NR2C2 VENTX JDP2 LHX6 GMEB2 EN1 CREB1 MYBL1 FIGLA INSM1 SOX9 E2F3 PBX2 ALX3 KLF13 E2F4 PAX3 CEBPG MEIS3 TFDP1 CEBPA NFATC3 GATA2 NR3C2 HOXA5 FOXD2 VAX2 ZNF263 FOXL1 E2F7 YY1 SOX10 OTX2 VSX1 MLX JUN SCRT1 NFIX HOXD13 HINFP ERF PPARG ETV6 HOXD11 MEIS1 POU1F1 PROX1 KLF16 SP8 TCF3 PBX1 REL MITF SNAI2 ETV2 EN2 IRF8 ZIC3 IRF2 ERG ZNF354C BSX USF2 KLF9 CUX1 RREB1 RHOXF1 TP53 NEUROG2 TFAP4 NEUROD1 ZEB1 ETV4 NKX2-3 MNT HNF4G GLIS2 HEY1 FOXA1 REST TEAD2 TWIST1 RXRG TCF7L2 NR4A2 MIXL1 MAFF TFAP2C EGR3 UNCX BHLHE23 HOXC13 LEF1 MEF2A POU3F3 HLTF CEBPB HLF HNF1B FOSL1 DUXA SP3 TBX5 PKNOX1 SP1 E2F1 BHLHE41 EVX1 ELF1 POU5F1 ISX VSX2 FOXB1 FOXO3 BARHL2 HNF1A FOXK2 CENPB TEF TFCP2 BACH2 RXRB FOXP3 KLF4 TFEC ATF7 PAX1 FOXO4 NRL MEIS2 POU6F1 EMX1 ISL2 ZNF143 GSX2 ZBTB18 SPIB NEUROD2 SREBF2 MEF2B VAX1 TFAP2B PKNOX2 FOXI1 RORB PITX3 SIX2 LHX9 KLF14 TBXT TEAD3 NFIL3 HOXB13 E2F6 NR1H4 FOXK1 TBX2 RELA CREB3L1 PHOX2A EGR1 ESX1 ELF4 ZBTB7A SP2 LMX1A MSC PAX9 TP63 NFKB1 GSX1 MGA PBX3 RFX4
